Gene lists read by software from the paper's tables and supplementary files (Rummagene). Names were converted to human gene symbols, whatever the organism studied; row order is not kept.

Genes (15): SERINC3, RAB14, ABO, RIGI, CLEC4G, ZCRB1, FYCO1, ANPEP, TRIM5, DPP4, APOBEC3G, APOBEC3D, FURIN, AP2A2, BSG
Column: 41431_2021_831_MOESM3_ESM.docx-0-Target_gene; 41431_2021_Article_831.nxml--eQTL_target_gene
Caption: A genome-wide eQTL analysis was carried out for the 60 genes, considering 7**3**  Supplementary Table 3

Genes (60): TRIM5, RIGI, ABO, TMPRSS11B, APOBEC3D, SLFN11, MX2, ZCRB1, CCR9, YBX1, CCL2, SERINC5, TOP3B, RHOA, SERINC3, APOBEC3F, IFIH1, TMPRSS2, RAB1A, AP2M1, LZTFL1, BST2, TMPRSS11A, MARCHF8, DPP4, BSG, SLC6A20, IFITM3, MBL2, TAPT1, FURIN, LY6E, AP2A2, APOBEC3C, CTSB, XCR1, CLEC4M, SAMHD1, CD209, PARP14, FYCO1, CHMP2A, CXCR6, TMPRSS4, APOBEC3A, APOBEC1, RAB14, RAB10, APOBEC3H, ADAR, ACE2, APOBEC3B, CTSL, IFITM2, ANPEP, CLEC4G, IFITM1, APOBEC3G, PARP12, AHSG
Column: 41431_2021_831_MOESM1_ESM.docx-0-Gene
Caption: We selected 60 genes of relevance to SARS-CoV-2 infection (Supplementary Table **1**)  Supplementary Table 1

Paper: PMC7917374
